Source: Rummagene, which extracts columns of genes from supplementary tables. Genes are given as human symbols even where the study used another organism, and not in the table's order.

Genes (1786): CCNT1, PCNX1, SIX5, BUB1B, NF2, MUTYH, PRRC2C, EYA3, TYK2, MCM7, TXNRD2, FBXO33, NPEPPS, RALGAPA2, ACAP3, NUP93, PLD2, MIEF1, AMOTL1, PDE4B, EML3, PAPSS2, CPLANE2, MIDEAS, BCL9L, ECPAS, UBN1, WDR47, MRE11, CHD4, MED16, ALS2, HS6ST1, FLNB, ACACA, PPP1R9B, KMT2C, CRYBG3, PARP4, USP54, SMTN, GIT1, HAS3, EIF3CL, CASP2, USP43, SND1, TXNRD3, NUP98, DGKQ, SLFN5, DCAF7, SCYL1, IMPDH2, EDRF1, C14orf132, MYO1B, SIRT6, UBE4B, CARS1, SPTBN1, HIRA, ZNF624, NUP107, SLC25A10, TBX20, CNP, LLGL1, MAP3K4, KLHL11, KSR1, LAMB2, STAT1, STXBP4, WEE1, ACSS1, DDAH1, PRRC2A, CRACD, CEP131, ATP11A, ERCC6L, MRM1, ZNFX1, ZNF12, WDTC1, IFI16, PAFAH1B1, GNL2, SEC31A, DDX28, ANKS1A, ARFGEF3, ANKFY1, SLC7A1, PDK4, NEMF, GART, GAS2L1, ADAR, EHHADH, TUBGCP6, CKAP5, SUPT16H, PHF20, SMARCA5, CAMSAP3, NIPBL, SAXO6, DHX15, VARS1, RFX1, TENT5A, ZC3H13, KNL1, TNIK, TRIM3, CTR9, SEC24D, TENT4A, SPEN, BAZ1A, EPAS1, MTR, TLE4, TRIM28, GCAT, LRRK2, GRWD1, DGKH, SUN2, SASH1, CARMIL1, CBX6, TOP3B, KIAA1671, HIPK2, PRTG, PAX7, PASK, ANK2, ZNF786, ACAD8, MIGA2, AKAP12, KLHL24, CTPS1, PJA1, TUBGCP5, ATRN, WDR35, FAM20C, NOTCH3, DMXL2, CNOT1, FHIP2A, NUP133, ZNF623, DCAF8, CCDC61, NEDD9, DSTYK, TUBB, KBTBD6, TTLL4, FASN, PABPC3, PLEKHB2, SHANK2, CABLES1, MLXIP, VPS11, MED24, PLCXD2, ARHGEF16, KANK2, NCSTN, TFIP11, TMEM117, ASPM, CEP192, UNC13B, ZBTB17, ACACB, VPS41, RNGTT, TP53BP2, PEX5, SSH1, RNF216, DDB1, TBX3, KDM5C, NAT10, UTP20, ANAPC4, RRP1B, STRIP1, FTSJ3, ATAD2, TANC1, JUN, CYFIP2, MFHAS1, SUFU, SPOUT1, HPS6, PLCB4, THOC2, DNMT3A, PHKA1, PIK3C2A, PPP1R18, MYC, MTHFR, ZBTB34, ATRIP, PWWP2B, ZNF219, RTCB, AKAP11, TK2, AARS1, TET3, FERMT2, MEAK7, SLC24A1, COG4, DCTN1, MAP1B, SMARCAD1, UPF1, BCL6, UBR5, ZFP36L1, SSH2, DDX11, ATF6B, KIAA0232, MSN, PTGFRN, NOD1, TBC1D14, NCBP1, TRIM32, PDCD11, ARAP1, CGN, PLEKHA7, OSBP, RRP12, POLG, TBCK, GSE1, ITIH2, USP9X, PACSIN3, IPO5, HSPA1B, SLC9A2, TNKS, UBE4A, NUDT18, RAD50, SCEL, UBN2, IQCE, BRPF3, CPSF1, DNM2, DOCK11, AGAP1, TRAF3IP2, USP40, FKBP15, LUZP1, APLP1, ZFYVE1, ZC3HAV1, MTHFD1, EPS8L3, KMT2A, VPS13C, QTRT2, APC, WDR33, TUBA1B, GIGYF1, JADE2, DHX30, ERCC2, GBA2, ZBTB38, MTMR4, HUWE1, EXOC7, LARS1, AKAP19, TRPM6, ABL2, KIF23, ERCC4, LIG4, SIN3A, PPP2R1B, FANCG, PPP1R12A, CSTF2T, ANKRD17, KIF4A, ERC1, MAST3, ZNF264, POFUT3, PTPRN2, CORO1C, RECQL4, DOP1A, SUPT6H, ZNF175, PDXK, FXR2, GYS1, H4C15, MVP, GALK2, FARP2, TKFC, FNDC3B, SRGAP2, TXLNA, CCAR2, ALDH1L2, PPIL2, AGRN, INTS3, NAV3, PIK3R1, DBN1, LRRC40, DDX3Y, PPRC1, OGFR, CACTIN, PITRM1, LONRF1, COBL, DOCK10, RANBP6, PTK2B, KDM3B, AKAP13, PAN2, MAP3K9, BCOR, ELAC2, NCAPG2, TRMT44, KIF13B, TCOF1, RUBCN, CKB, THOP1, GFPT2, FAM43A, RAB3GAP2, ZBTB37, FOS, PER1, HIP1R, VPS33B, BMS1, ZFYVE9, ZC3H11A, COQ8A, UBQLN2, WDR6, MISP, KAT14, BTAF1, NBAS, ZFP36, POGZ, PPP6R3, EHD2, CCDC85C, POLR1B, STK10, EXOC4, RBBP7, TMEM79, PARP14, MICAL1, UBR1, KAT7, EEF2, ZBTB39, TOE1, VCP, ARHGEF7, SHROOM1, ZNF106, ZNF212, KLF2, METTL13, DDX42, ZER1, PC, DDX23, KDM5D, RPS6KA4, CMTM4, CBX4, NACC2, DNAJC6, KCNAB2, POLE, DOCK6, SCRN1, IGHMBP2, UBE2O, ZZEF1, KIF2C, CDC25A, RAB14, SLC7A2, MICAL3, CAPN10, SUGP1, TP53BP1, AHDC1, GPATCH2L, HDAC4, HSPA1A, EML4, GFOD1, CCHCR1, KAT6A, NBEAL1, FHL3, HFM1, TRRAP, CLASP1, PRAG1, DYRK3, ARID2, TTC7A, MGA, CORO2A, MYCBP2, EFR3A, POLD1, UNC119B, SYNE2, KEAP1, ABTB2, DENND4C, LRSAM1, PLCE1, XRCC5, DHX33, ADAM23, AKAP8, FGD4, ACSF2, PIKFYVE, EHD1, VPS16, NFKB1, PLS3, EXOC6B, SPATA20, PUM1, ZBTB40, NR2C2, FAT1, IL6R, POLR3B, RNF44, USP15, USP5, CEBPZ, HERC2, ARHGEF2, FHOD1, RDM1, SEC23B, HSPA2, STK11IP, BRD3, GRAMD4, MPDZ, PLEKHM2, GSPT2, MYO5A, MAST2, ANAPC1, CAPRIN1, INO80D, ZNF483, STAT6, ILF3, MTMR3, PLEKHG3, PRMT5, RTN4R, RAB3A, MOCS3, GFM1, BIRC6, UCK2, TBC1D4, BCORL1, NOC2L, ST6GALNAC3, SETDB1, BAZ1B, EDEM1, PREP, NFKB2, CPNE8, AGO1, KIF24, RALGAPB, STK25, HMGXB3, FAM53C, HECTD1, NINL, BRCA2, ATP6V1B2, DNAAF9, ERCC5, ABCF3, ATP9A, ZMYM3, CHD3, GFPT1, DYNC1H1, PDS5B, OSGIN1, IFT172, KPNA6, INCENP, DNMT1, CLASP2, CTTNBP2NL, TPRN, DUSP7, RPS6KA1, KNTC1, ZNF436, NMT1, PSRC1, CWF19L2, CCNF, MYO1C, RGS3, PI4K2A, BBS12, COL18A1, KPNB1, ZNF324B, LONP2, PI4KA, TSC1, ATIC, GMEB2, ATP10A, SAMHD1, AMPD2, TUBB4B, MMUT, HECTD3, UNC45A, TRAPPC11, FBXO21, CYLD, UST, FHOD3, FZD7, ALDH16A1, AFDN, FEM1B, HIVEP2, MAP3K6, PLCB3, BEND3, ARNT2, SMG6, DIAPH1, BOD1L1, EML1, DOCK5, SENP3, IPO11, PLEKHG2, SOX4, KLF12, RAB11FIP1, EVPL, PPARGC1A, SVIL, PRRC2B, CASKIN2, MTCL2, KIF13A, SF3B1, PLEKHM3, CBX2, POLR2A, LRMDA, RAPH1, KIF22, EP300, HARS2, KMT2D, PDPR, SHB, TAOK2, MED12, TTC28, KLHL21, ALDH3A1, ACSS2, FUS, AARS2, PSMD2, ATP2B4, FBXL18, FBXO38, MIDN, KLHL2, ZNF641, MINK1, RNMT, NOL6, USP19, U2SURP, IFT140, AP1G1, IDE, RCOR1, INF2, NAA35, NEMP2, CDK5RAP1, FERMT1, NT5DC3, DPP3, SOX9, MACF1, TSC2, DIP2B, CAND1, RANBP2, MAFK, SEMA3F, GIGYF2, NFKBIL1, SEC16A, RNPEPL1, PLCG1, NEU3, HOOK2, PJA2, MED14, PTCD3, MDN1, NOC4L, GMIP, SLC12A7, USP7, WRN, FN1, FAM110A, TATDN2, VPS13D, BAZ2A, ZKSCAN1, RBM19, KRT4, TRIM9, ZNF275, ZBTB11, TUBB2A, CCAR1, ACSM3, IPO8, LMNB1, EIF2AK4, EXOC1, ACTN1, LATS2, SIPA1, OAS1, USP22, SPAG9, FILIP1, SPTAN1, USP11, ZNF805, DIP2C, TOR4A, AP2B1, TTF2, SUSD6, EIF5B, SIK2, AGO2, SH2B1, CLCN4, ZBTB7B, COASY, CTNNB1, UTRN, FBXO31, PEX11G, ZBTB10, TARS1, KLHL4, TUBA1A, TECPR1, GCC1, SIPA1L2, LATS1, INTS5, ITPR3, ARRB1, SERTAD2, FDXR, MYO10, MAFG, CPNE4, JMY, IRAK1, TAF1C, SNN, FOCAD, SMARCC1, KIFC3, SESN1, LAMB3, NCDN, TANC2, EXOC2, ZNF740, GLDC, VWA8, DHX8, TRIM5, KLF13, SBNO1, TLN1, PHLPP1, PSD3, NLRP2, CABIN1, LZTR1, TGS1, TBCD, ZNF41, MAP1LC3A, GCN1, ZSCAN29, ZNF225, MFN1, PLXNA1, KRI1, TPR, NHLRC2, GPRASP3, NUMA1, POP1, NOTCH2, BRPF1, SNPH, MON1B, TTC31, GALNT10, NCAPD3, APEH, ACSL4, SETX, DAPK1, ZFHX3, TNS3, MYH14, LARP1, OAS3, COL7A1, BTBD7, DICER1, FAM120B, ZNF574, AFG3L2, MDC1, CRELD2, DARS2, ZNF407, WDR19, DNAJC5, ZNF618, OBSL1, NECTIN1, FAM149A, UTP14C, EARS2, ZDBF2, MYO1E, CSRNP1, TACC1, ARHGAP35, ANKRD50, IMPDH1, CNPPD1, ADCY7, NDST1, TRIO, ALPK2, RABGAP1, ZNF292, KBTBD7, YTHDC2, ATP6V1A, ACTN4, FKBP1C, CC2D2A, LETM1, CDKL5, XAB2, SYNJ1, BLTP1, SLFN11, RAD54L, TNS2, DAPK3, PLEC, ABCA2, ARAP3, ABCF2, CTTN, TRPC4AP, ZNF408, FTO, NRDE2, ZNF628, MADD, SLC4A2, FBXO34, XRN2, WFS1, GLUD2, HELB, HLTF, PYGB, MYO15B, PLXND1, UBA1, COL4A1, FOSL2, DIS3L, RHOBTB2, YEATS2, CHTF18, ATR, PRDM15, DHX29, SBNO2, DGKD, AP5Z1, ZNF395, VPS39, WDR81, CCDC88C, ZNF316, P3H3, MCM5, IER5, STIM1, NCAPD2, SNTB2, DENND11, PMPCA, RAB3GAP1, CLUH, TBC1D2B, AP4M1, DDX10, KLHL18, HK1, NUDT12, TJP1, PGBD2, CENPO, PEX6, ARHGEF40, MED13, KIF18B, LRRC41, USP34, HERC1, UFSP1, AFAP1, PPP1R9A, DUSP6, USP13, HNRNPA1L3, SMG1, RPA1, CACNA1H, PODXL, PRKCA, TNPO1, CBX5, ZBTB22, LIMK2, RRM1, PLS1, INTS2, SIPA1L3, USP20, XPNPEP1, MCM2, TTYH3, CTNNA1, LTN1, MEGF8, ITPRIP, PIEZO1, UNC13D, SMC3, MGAT5, MEPCE, PHLDB2, ADAM19, VDR, CLTC, LARP4, FNTB, KDM5A, IREB2, SNX9, PHF8, ZNF462, CTU2, ZFHX4, MYBBP1A, GON4L, ZBTB45, CHD7, ZNF318, EDC4, ADNP2, NR3C1, INTS1, APBB1, UHRF1, EZR, ASXL1, RC3H2, ZC3H4, POLR2B, DOT1L, RNH1, WDR3, KBTBD4, EIF2S3B, EXOSC10, NCAPG, DCAF15, KLHL20, SCRN2, NEXN, NUP160, PFKM, DDX60L, ODF2, SYNM, TONSL, BRWD1, MMS19, HSPH1, LRBA, CHD8, HECTD4, ACADVL, CDT1, IQGAP3, SPTBN2, SKIC2, CAPN1, HEYL, JAG2, RIF1, RPAP1, SBF1, NPR3, CUL7, TICRR, TTC27, AKAP8L, PLK3, NEK9, MCM6, VPS50, SH3PXD2B, PDPK1, ELP1, CXXC1, HKDC1, SEC24B, AHNAK2, PAPSS1, CAMKK2, VPS18, DIP2A, ARHGAP23, MKLN1, RASSF7, MAGED1, SHPRH, LCOR, AP1G2, B4GALNT4, POLA1, SPRY4, ZSWIM8, NCOA3, ANKRD52, MYORG, PREX1, CEP85, ITGB4, RHOT2, SSH3, DDX56, CC2D1B, NUP205, NUAK2, EIF3C, NAA25, MOB3B, EIF4G1, ESPL1, TUBB2B, MED13L, TLNRD1, TUBB6, PSME4, BCR, ARHGEF28, ITPR1, PATJ, ORC1, TDRD7, MFN2, SLC44A2, NBPF1, AHNAK, DST, BRAT1, PRMT7, ITSN2, TBL3, EFTUD2, TGM2, ELF3, SACK1H, KDM2A, AMER1, PRMT2IP, MOGS, MSL1, SEH1L, CDC42BPB, PBRM1, WDR91, KIFC1, ATM, PIP4K2C, PTPN14, CCDC93, IFFO2, PTPRF, ANAPC2, TRMT61A, GEMIN4, SCAF1, NCKAP5, GAS2L3, HECW1, THBS1, KDM5B, RTTN, TSC22D2, HMGCS1, HSPG2, TOP2B, ACAD9, ZSWIM6, RBM15, GOLGA3, ATP8B2, ARHGEF17, CPT1A, KDM4C, VARS2, SACS, VLDLR, KIF20A, SLC36A1, IQCC, IRS2, ADD1, PPIP5K2, TRIM25, PDIK1L, MAP1S, MYLK, UBR3, MYPN, MCM3, AACS, SNX33, CCT3, SRRM5, BLTP3A, ANLN, SIPA1L1, ZNF185, SMCR8, CDAN1, CASTOR2, TADA2B, CYP26B1, FANCD2, JAK1, CMTR1, TUBA4A, IARS1, PPFIBP1, CTDNEP1, TRIP12, TPCN1, ADAM12, CEP350, CIT, DHX36, ZMYND8, CHD9, CNDP2, OGDH, GTF3C1, SMC1A, KDM4A, ZC3H12C, AP1B1, EHMT1, NOP9, BAIAP2, AHCTF1, SMC2, EXTL3, SLC25A25, RASA3, RSBN1, SEMA6B, MICAL2, ZNF687, DOLK, SEC24A, ZNF821, TIGD5, NSD1, TUT7, ZKSCAN2, DPYSL3, NDUFS1, BAHD1, RNF123, ABR, TTBK2, WDR7, TRIM47, SMU1, RLF, NIN, FBRS, DIXDC1, RIC1, WRAP53, NEDD4, GAN, PFKP, TSR1, AMOTL2, ASPSCR1, LARS2, TOP2A, C9orf72, MYLIP, JUNB, FIGN, SLC6A9, TNRC6B, DHX9, THNSL1, OCRL, CAMSAP1, IL17RC, GTPBP3, TIMELESS, WDR11, FOXN3, DENND4B, ZBED4, HTT, ENGASE, CC2D1A, SEPSECS, MSH6, XPO5, DROSHA, TNKS2, MED23, FMNL1, SNAPC4, CHPF, RPGRIP1L, POLA2, HOXC13, NUP155, TPP2, ASXL2, PTPN3, COPA, MPRIP, POLR1A, CDC5L, PLEKHH3, GRB7, RPL36A-HNRNPH2, CNOT12, APAF1, KAT2A, EPRS1, NPTXR, CDS2, LSS, MAP4K4, CAPN15, RECQL, KIF3B, FBXO46, AAR2, ERBB2, SHROOM3, TRAFD1, MCM3AP, ACLY, PIK3C3, AMBRA1, NHS, DENND5B, CDC20, CTNNBL1, METTL3, TEP1, GTF2I, ADD2, HEATR1, CDK5RAP2, GTF3C4, CLPB, CPSF3, PARD3B, KIF15, SUV39H1, LIMA1, FLII, DOCK7, EPHX2, XPC, TMC6, POLRMT, CRNKL1, SFI1, TUFT1, ZNF592, EIF3D, LONRF2, PKM, SACK1G, COL12A1, OSBPL5, FRK, RIOX1, ASTN2, GEMIN5, STRN, HSD17B4, ZNF282, BHLHE40, KLC4, PTPA, FANCI, PPFIA3, SF3B3, PCM1, UVSSA, SAMD9, H2BC12L, MCM9, EHD4, DMXL1, IQGAP1, GID8, CARD10, COL5A2, HCFC1, PBXIP1, DLC1, RHPN2, NOA1, WDR62, OGT, MBTPS1, PIK3C2B, IQSEC1, DHX57, FICD, ACADS, EIF3B, TAF1, CHAC1, ZSCAN22, XRN1, ZNF668, COPB2, SIK1, B4GALT7, SPSB2, NCOA2, MLH1, MYO9B, IP6K1, ZSCAN20, HIVEP1, RBPMS2, AOX1, NUP214, MCM4, SLK, MTHFD1L, TBC1D16, LMNA, DIAPH3, HACE1, DTX4, RIPK4, MLH3, ZNF75D, SART3, RGP1, STXBP5, TNFAIP3, ZFYVE26, GHDC, SPIRE2, RNF40, RNF25, PNPLA6, CTDSP2, SEC24C, TNS1, SH3PXD2A, UBR2, ZMIZ2, LRPPRC, WDR36, KIF11, NADSYN1, CTDP1, BLTP2, PHKA2, PEAK1, DAAM1, DIDO1, PEX16, CDC14A, KLHL36, TNRC18, STK35, ARHGEF1, ZNF646, FBXO30, TRIM68, GBF1, DAB2IP, INPPL1, MYH9, N4BP2, XRCC6, DOCK4, TBC1D30, FANCM, PLAA, SLX4, VPS53, YLPM1, ELP2, PHRF1, LRRC23, DNMBP, SRP54, ZNF81, PFKFB3, SGSM3, DDX54, INTS11, MAN2C1, KHNYN, RUSC2, VIRMA, NXF1, SRC, MYO6, HSPA9, METTL14, KCNK5, PTPN23, LIG3, DDX5, IGSF3, GIT2, NUP188, DHX38, TMEM164, MTOR, CIC, MYH10, PPP1R26, PKMYT1, EFR3B, MFAP3L, NRDC, NLGN2, PCNT, PPP1R12C, ARMC5, AFAP1L1, ATG2B, CTNND1, ASL, FBN2, FZD5, CUL9, ACY3, TTC9, AHCY, PCK2, PDK3, MIB1, CHD6, DNAJC13, ZNF473, EP400, ZNF217, OGFOD1, PEX1, JUP, AP5B1, TUBA1C, HEG1, KMT2B, GGA2, ZNF281, VPS13B, AP3B1, TECPR2, BTBD9, DOP1B, AQR, BLM, RREB1, TCAF1, NEURL4, BAG6, ASCC3, URB2, FBXO6, KIF1B, DPYSL2, CNNM3, ESYT1, RETREG2, PRR12, PRPF8, TLN2, AR, SNX30, CHMP7, NOM1, MAPK11, ZHX3, DHX37, CPS1, SCRIB, CHST3, ECD, LMO7, DCAF1, IQGAP2, PIK3R4, SMURF1, GGNBP2, EEFSEC, ZBTB20, EHMT2, GAPVD1, ODAD4, IVD, CEP170B, HIF1A, UTP25, MATR3, RNF213, SMCHD1, POPDC1, ANXA6, URB1, ZNF513, FOXK1, SEMA4C, MORC2, EPS8L2, SH3BP4, HSPA1L, PTPN13, TBC1D2, PKP3, CRKL, MAGEE1, DDX24, ASAP3, GPRIN3, ZBED3, PPL, RAB3B, PLCH1, LRIG3, CALCOCO1, LMNB2, BAZ2B, ZNF460, PLCL2, PRKDC, LONRF3, RASAL2, KAT6B, SYTL2, LRRC14, ATG16L1, DLG5, TTLL12, ACO1, JADE3, L3MBTL2, PPP1R3B, TUBB4A, ALPK1, MTREX, IFT122, MEN1, ENO2, ARHGEF10L, ARHGAP1, NAV1, PALD1, SRGAP1, ZFC3H1, HEATR6, CENPF, CHDH, CAD, UBR4, PCF11, ZSCAN12, LAS1L, DOCK1, FMNL2, BOP1, CEP250, FRYL, AMMECR1L, SMARCA1, LONP1, SYMPK, UBE2C, ADPRS, HEATR5B, SCAP, MAST4, MAOA, JADE1, PFKFB2, NBEA, CUL4A, WDFY3, ARID1A, LPIN3, SRRT, SHCBP1, STXBP3, SCG5, MYOF, USP24, USP47, TAOK1, PRICKLE2, SHMT2, MYO18A, ABL1, ETV3, VCPIP1, ULK1, HPS5, ANKRD33B, RASSF10, KREMEN1, CYFIP1, NIBAN2, RBBP5, TARBP1, HNRNPA1L2, SNX27, VPS9D1, DLST, FIG4, RPTOR, PSKH1, KLHL25, ATRX, LRWD1, BTRC, NFRKB, ZNF629, SNRNP200, NARS1, SEC23IP, HADHA, SOCS7, DVL2, PFAS, STAT2, EPG5, PHF14, KAT5, TSPAN9, PRR14L, PGD, DHX16, CTC1, EXOC8, SWSAP1, ZNF445, WASHC4, WDHD1, CSTF3, EIF3A, ARFGEF2, HELLS, LIG1, UBA6, KIFAP3, RTKN, ASH1L, ARID1B, NUAK1, MIER3, SDHA, VIL1, STAT3, SH2D5, RNF31, EFL1, MIPEP, SMG9, PHIP, KIF21A, AK7, TES, ARHGEF11, ZNF543, RBM12B, SNX29, DPYD, JAG1, KANK1, SUPT5H, LTA4H, SON, SCFD2, NBEAL2, NCKAP5L, POLDIP3, RTL6, HEATR5A, KATNIP, ATG2A, HIPK1, MON2, FHIP1B, ADCY6, PPFIA1, COPG1, POMK, CEBPA, DDX3X, HDAC6, NOP2, ZNF516, KIF7, ANKZF1, RNF20, AXL, HSD17B8, FZR1, FHIT, IPO9, MYO5C, MKI67, PRPF6, MYOM3, ICE1, WWP2, REXO1, HELZ, ISYNA1, SGPL1, NAV2, HSPA4L, NF1, SELENBP1, ANO8, MAP3K1, DPYSL4, CHD2, HSP90AB1, RAPGEF2, ATG9A, HIP1, GTF3C3, HIF1AN, POLR3A, CARD6, DOCK9, MYO9A, JMJD1C, HYAL3, FLNA, DSP, ADNP, MSH2, OPLAH, RAB3D, PPARGC1B, SWAP70, RICTOR, KDM3A, STARD13, OTUD1, E2F7, TRIM24, GRK2, CBL, CLMN, PSMD1, POMGNT2, HARS1, FYCO1, ASPNAT, ENC1, INTS9, PARP1
Column: cd-23-1212_supplementary_table_s2_suppst2.xlsx-A549_RIP_targets-Unnamed_1

Genes (2197): LENG9, PIK3C3, SEPSECS, MTHFD1, ZFHX4, PREP, ZNF827, DOCK1, CHAMP1, NFKB2, PRC1, CTR9, APBA2, MAPK7, NFRKB, PITRM1, TNRC6A, MOK, AFG2A, DNMT1, UBR4, TTC3, USP24, GEMIN4, EIF2S3B, LARP7, CC2D2A, TMEM107, HNRNPL, HIVEP2, NCOR1, TRRAP, SHCBP1, N4BP2, EIF4G3, GART, CLK1, MAFG, DZIP1L, RBM6, PHF14, NOP2, GOLGA2, SUGP2, DDIT3, HEATR6, MVP, SNRNP70, CGN, NUDCD3, PFKFB3, MAP7D3, NAV1, MYO9A, ELP4, P3H1, RHBDD3, COQ8A, HADHA, BAG6, MYO5A, ZNF37A, LPIN3, SUPT6H, OFD1, MDC1, PLEKHA7, PGBD2, SHTN1, LDHB, LPXN, JMJD6, SRBD1, ZCCHC3, WDR11, SF3A3, TGM2, EIF3D, HLTF, C3, ABCE1, IDE, PNISR, TNPO1, PCF11, INTS1, SYNJ1, TRPC4AP, SAMD15, CEP135, CCT5, ENC1, TRIP4, TTF1, ERCC5, MIPEP, SPICE1, BRPF1, RAB3GAP2, CLASP1, NBPF12, SMARCA1, SUPT5H, PC, METAP2, UBA1, CHTF18, TBC1D15, GNL3, CCHCR1, ZBED8L, LRPPRC, SYMPK, SUV39H1, KPNA1, IFT172, TEX22, BBS9, PPWD1, LAMC1, KYNU, ZNF33B, ARFGAP1, CCNL2, ASTE1, GOLGB1, EXOSC9, ERCC4, RPP38, BCORL1, C6orf141, PMS1, ZFP62, AKR1B15, WDR17, NT5C2, PHGDH, EIF5B, LURAP1L, TOPBP1, NCKAP5, SRSF6, MORC2, BPTF, ODF2L, XAB2, ATL2, VAMP1, TTK, HNRNPH1, BRD10, GIGYF2, WEE1, NUP88, EHD1, TOP3B, HMGXB4, ZNF425, CRYBG3, MORF4L2, FLII, PPFIA1, HADHB, CCDC77, KIF11, TAF1, ZGRF1, PRRC2C, NCDN, PLCB4, RPAP3, ACTR8, ZNF761, PRPF6, AHNAK, CSTF2T, HSP90AB1, POLR3B, IDH1, ROCK1, TNPO3, PRMT5, POLA1, TSC22D2, H1-10, L3HYPDH, CIT, DDX24, TRAFD1, MYH10, EP400, RIOK3, XPNPEP1, BRD4, DPP3, TTI2, TNS3, STAG2, SKIC2, CCAR1, WNT3, EIF4G1, DIS3L, ACSF3, ESF1, EIF4A3, TRIM11, CEP295, SNAPC4, MMS19, DDX60L, SP140L, EEF1A2, KIF3A, TBX3, NLRP2, PARP4, AAAS, NAV3, LPIN2, COPB2, FBN2, ACTN4, RBM12B, USP16, PHKA1, SACM1L, CLU, RFC1, AASDH, ATF7IP, RASSF1, XPO7, MORC3, PLS3, SCAPER, ABCB7, INTS9, CEP170, UTP14C, MED14, USP9X, USP47, MSL3, GLUD2, POLE, GPHN, MSN, RBM22, FSD1L, KIF22, PRDM10, ADAR, POP1, FHIP1B, ALPK1, SNX29, CDC42BPB, CDC25C, TUT7, DNM2, PHIP, PYGL, ECPAS, ANKRD46, ARMC9, JMJD1C, PEX6, NUP85, PGM1, MAP3K14, FANCM, CYTH1, LTA4H, BUB1, MIS18BP1, DHX16, ETF1, TMEM260, LIMA1, MYO1E, VPS39, PFAS, MAOA, GBF1, UPF1, COPB1, DARS1, ZSWIM8, PRMT7, HUWE1, PPP1R9A, HNRNPUL1, BCL6, SACK1G, WDR48, MISFA, ZNF629, PRPF8, NDUFS1, SFSWAP, HSPA9, DLC1, PHLPP1, DHX15, BLMH, KPNA2, METTL13, LUC7L3, NCOA3, FAM161A, BAZ2B, RBM19, GON4L, SLC22A4, IER5, IPO8, NEK9, TRIM3, TRMT1, KRT8, KRI1, USP40, AKAP13, ARHGAP18, ATG16L1, ADNP, STRIP1, PPP4R2, MYH9, TRIP12, PELP1, CAST, SNRNP200, UBQLN2, EVPL, NBEAL1, OCRL, WDR44, NARS1, ZBED8, RBM5, TRAP1, YWHAZ, PSMC2, RBM15, MAP3K8, TMEM116, PBRM1, TYSND1, GOLGA1, ARHGAP42, EML2, BRD8, SWAP70, TPM2, ALDH7A1, HIVEP1, CLASRP, SUGP1, TBCC, STIP1, AARS2, FBXO43, MCM7, FASTKD3, CTCF, ITPKC, CUL2, ACSM3, NSD1, PSPC1, SPTY2D1, AP4B1, UBN1, NOSTRIN, WWC3, RTTN, KIF4A, NUP107, FH, ZC3H11A, FILIP1, EDC4, KNL1, USP4, DVL3, KAT2A, ANKMY2, FBXO38, PRR14L, ITSN1, HEATR1, UTP25, PPP1R10, LTV1, DYNC1LI2, ANKRD18A, ZUP1, IQGAP3, HIRA, SACS, TNFAIP3, GFM1, MYO5C, PURA, CXXC1, KLHL4, STK3, SEPTIN7, FIG4, BCLAF1, ZKSCAN4, CHD8, MSH3, SLC25A12, PIGG, ZMYM2, TRIM68, DAB2IP, REV3L, VPS16, STAT2, NAA35, POFUT2, ZNF780B, TCOF1, WDR24, HNRNPH2, POLR3A, TONSL, UBAP2L, PLCE1, RPAP1, AKAP8, NR2C1, CAMSAP1, CLUH, CUL4A, APEH, PRKDC, ARHGAP11B, TBP, GNL2, CYP26B1, HSPA8, NOAZFP, TRMT5, NOC2L, HDHD3, CTPS2, DDX1, ZFYVE26, TDRD7, ZC3HAV1, MKS1, NUCLEOLIN, SUCLA2, SF3B3, MTOR, ATG2A, RPTOR, CAVIN2, ZKSCAN2, NR1D1, KBTBD7, HACL1, ZNF331, IFNAR2, ZNF200, BIN3, CPSF3, RTCB, ARFGEF1, FICD, NPM1, MBLAC2, IMMT, PDXDC1, VPS18, HERC2, CAMKK1, MTNAP1, NADSYN1, MADD, ANKRD36, EXO5, SLTM, IFT140, ZNF207, KIF1B, PALD1, ARAP1, HSP90B1, CLK2, SETD4, PRMT2IP, ACAD10, IST1, TRAPPC12, EIF3M, TP53BP2, NEDD9, WDR5B, KAT7, MAP3K6, PREPL, ARHGEF2, NEURL4, MPDZ, CHD7, DNAJC11, MAN2C1, ZRANB3, TAX1BP1, DIDO1, SREBF1, KLC4, PDCD11, NBPF1, CCDC88A, FRMD6, AMOTL1, TUBGCP6, FAM120C, SAMD1, NUDT12, ARHGEF12, KDM5A, PANK4, MED12, MZF1, TECPR1, DTX3, SPTAN1, CDK5RAP1, YJU2B, SMC4, ZNF211, STX1A, SYNRG, HTATSF1, LONP1, TEP1, EHHADH, GTF3C3, HDAC6, TRIO, FAM13A, SMC2, DIAPH3, TPR, ACSF2, SLC25A28, NSF, HAUS5, USP48, SRGAP2, DCAF13, SF3B2, SART1, INTS2, PGK1, ZNF658, MCM9, UTP3, RIMKLB, NRP2, DDC, NCAPG, SEC16A, DARS2, CDKN2AIP, ASH2L, PSD3, ASNS, JUP, THOC1, EIF3A, DDX3Y, SART3, TIMELESS, PES1, RBBP6, TAOK3, ZNF300, BRF2, INO80, ANKRD17, ZNF16, ZXDC, POLD1, DNMBP, BRD9, UTRN, NID2, CCDC9, ARHGEF7, DPYSL3, ALDH1A1, LIMCH1, TTPAL, PSMD2, THRAP3, NPEPPS, VCP, SNW1, NBEA, ANKRD36C, ZNF33A, SLC25A37, VPS45, SPART, ZIC5, GGNBP2, VRK1, MINK1, USP13, RANGAP1, BAZ2A, WDR19, RPL36A-HNRNPH2, KIAA1217, ZNF302, TTLL12, PPM1G, RAD21, ANK2, ARHGAP29, MTCL1, TRIM24, DDX31, APAF1, RICTOR, ZNF594, STK39, NINL, CPAP, PPP5C, TEX10, PIK3C2A, TTC27, GOLGA8A, ZNF608, ANXA7, MAP4, MAGEE1, TP53BP1, PGD, ARAP3, HOOK2, ARHGEF1, TBCD, APLP2, CCT8, HNRNPR, MRM3, SLC4A1AP, NPC1, SMC5, CHMP4B, MORN1, ACTB, TRIM31, ZNF77, KARS1, PRPF40B, ANKRD50, MICU1, SHROOM3, WDR46, POLR1C, KDM3B, WBP11, ZMYM4, DNAAF5, ERCC2, EIF3CL, CEP72, PEX1, TRIM23, FNDC3A, ZNF782, ZNF160, EHD2, THNSL1, KPNB1, ZMYM3, INCENP, ATRX, MTO1, CEP89, NRDC, CCDC82, DPYSL2, DMAP1, VPS50, TRAPPC11, PPARGC1B, CNTRL, HPS3, PAF1, TERT, CCNB1, OAS3, TUG1, YTHDC2, PSMC3, MTERF4, CCDC146, ABCF2, HERC4, KATNIP, FRYL, ZNF397, CCT6A, PTPN23, MED16, CSDE1, KHSRP, WBP4, EIF3C, ZNF3, ZC3H12A, SQOR, SAMHD1, HIP1R, SF3B1, RNGTT, IPPK, PMPCA, MTR, CTNNBL1, CEP162, USP10, RACGAP1, FLNA, THADA, PLD1, PCCA, ZKSCAN1, SPAG9, KIF20B, MBD1, DDX21, LTN1, UBA6, ERCC3, ORC3, WDFY3, DKC1, LAS1L, HECTD3, SF1, SMCHD1, ODF2, CAD, PTCD3, CPOX, AP1G2, GPKOW, RTN4IP1, EZH1, DIAPH1, OGT, NUP188, EXOC6B, TUT4, RASA3, GMEB2, EEF2, KLHL9, ARMC5, USF1, EFTUD2, DCAF8, TBL3, OGDH, CMSS1, ZNF407, MED23, CTPS1, ARFGEF2, BTN2A1, COG7, USP8, PPP2R1A, LATS2, SOX9, NAPRT, HSPA2, SAFB, FDPS, SPOUT1, METTL3, MAGEF1, PIKFYVE, LIG4, AHNAK2, ASCC2, PAN2, PRPF3, MATCAP1, POLI, WDR36, ZNF202, WDR81, MAP1B, GMIP, GTF2E1, SDAD1, TBCK, MRM1, PTPN6, SRRT, MAP3K12, ZNF823, CCT7, NUP93, RNF216, PABPC1L, TSC2, IQGAP2, EXOSC10, NDUFS2, OAT, ANXA8, PGBD4, ZBTB11, RBM26, ZNF318, DLGAP5, RANBP6, PACSIN2, ARHGEF26, PUM1, MGA, FXR1, PCNT, KDM5D, ASCC3, ZCCHC8, PHF3, PLAA, GATB, VPS4B, PLCB3, DMXL2, KNTC1, TNS2, NFKBIZ, MDN1, CTC1, PLD2, ZNF143, PEAK1, C17orf67, USP42, MYO1B, PATZ1, NOC4L, GMPS, HEXIM1, PRDM15, PSMC1, POLDIP3, TTC14, ATF7IP2, FBXO21, CDK5RAP2, SPEN, ZRANB2, PFKFB2, ZIC2, CCNL1, ZNF691, ZNF394, LINS1, COPG1, AMH, ZC3H13, RBM28, CLTC, RIPK4, TOMM34, MTARC2, TRIM4, IQGAP1, ACSL1, ATP5F1A, TBC1D4, DNAJA1, GTF2I, GPATCH1, FARSB, KDM7A, LONP2, USP33, ABCF3, ELAC2, LXN, TPX2, JAK1, SAP30BP, FASTKD4, KIF2C, EPG5, DBR1, KIF13B, ZNF155, HPS6, UTP20, ZC3H18, CSTF3, SPDL1, OGA, MKLN1, CPLANE1, FAM24B, RABGAP1, NUP160, VPS13A, ATAD3A, COG2, MPHOSPH10, THAP10, CHD9, WDR6, ACTR6, RIBC2, TBC1D23, PAXBP1, SKIC3, VPS33B, CHD2, TBC1D2B, TTC31, CORO1B, CLK3, EXOC6, ARHGAP21, ZBTB39, TRIM25, KAT6B, ANXA5, KMT2C, CROT, CKAP2, FBXL12, RECQL, LUZP1, DCAF4, DHX9, DPYD, RUFY1, TBCE, GPATCH3, POLR3D, DNASE1, USP11, CLASP2, NONO, IFIT5, USP15, ANXA6, POLR2A, FBXO3, VAX2, LIG3, HARS1, ABCD3, PHKA2, CAND1, FOXE1, SF3A1, MFN2, ZZEF1, PCM1, NFKB1, GPI, UBR3, SON, AIFM1, ZC3H7A, IFIT1, IKBKB, TUBGCP4, BOD1L1, BCCIP, DHX33, NR4A2, IGHMBP2, DICER1, MTHFD1L, SRSF5, PRIM2, ACTR5, DUS2, NFXL1, CYTH3, ZNF765, UBA3, NBPF11, VPS52, HSPH1, ZNF513, TOM1, YTHDC1, ZNF638, TOP2B, LBHD1, KDM2A, HSPA1A, SH3KBP1, PGM2, PLRG1, RBM8A, CAMSAP3, CPNE3, TERF2IP, ORC1, CEP250, DDX23, EIF4A2, ALPK2, HIF1A, E4F1, WDR3, WFS1, CCDC191, RBM4B, NEDD4, DPF2, TGS1, MAT2A, AP1G1, CWC25, LEO1, NFX1, ZNF75D, GOLGA8B, UBTF, FAM50A, TSC1, RHOT2, KBTBD6, SVIL, ZBTB38, PAPSS1, P4HA3, ZBTB18, WHAMM, GCC1, DMXL1, ZNF317, LIAT1, PPP1R3F, AP2B1, NOL11, SRSF11, ZSCAN25, SMNDC1, KRT7, EIF2B4, CSTF2, PRMT9, DDX56, VPS13B, ACO1, PPIP5K2, SCFD2, DEPDC7, AFDN, AKAP9, MNT, TUBG2, KDM3A, TECPR2, URI1, ARFGAP2, ANKFY1, DDX18, NMT2, ALDH16A1, KIF5B, KIF24, CREBBP, RB1CC1, ANKZF1, QRICH1, NT5DC3, TRNT1, ZSCAN9, AFAP1L2, UBR5, KRT4, DDX19A, TACC2, PHF2, DALRD3, FAM120B, CHD6, GSPT2, KHDC4, KIF18A, TTC32, NKRF, TACC1, LRSAM1, PDCD6IP, ZNF567, BRD1, ANLN, SECISBP2, SEC24D, DBN1, AK7, FKBP4, ZNF408, MOV10, SETD1A, ZBTB17, PATJ, RALGAPA2, NELFA, KIAA0753, TSPYL4, CEP152, ZFR, ACSL4, RABGAP1L, EXOC3, CPSF2, BUB1B, ALS2, NUF2, ZMYND8, MLH1, LARS1, ATAD2, VIRMA, CDAN1, MPHOSPH8, ABHD4, ALAS1, CD58, MCM4, CETN3, PPP1R15A, NAA16, TXLNA, U2SURP, SH3PXD2B, THOC5, LRBA, CAMSAP2, COPG2, SP100, CASP8AP2, PLCH1, EHMT1, SETX, TRIML2, KDM4B, TANC1, CTNNB1, CYFIP2, NR1H4, GCLC, WDR91, ZNF232, PKN2, ZBED5, SMARCC1, EHBP1, INPP5F, MCCC2, PARP2, UNC13B, TRIM28, OXCT1, TUBGCP5, PRR3, DSN1, BAIAP2L1, BRCA2, BCOR, VPS8, FRG1, CDC37, SMC1A, UTP14A, GIGYF1, STK10, GGA3, TFIP11, ASH1L, MAGED1, FAM185A, EZH2, TARBP1, URB2, TSGA10, SYTL2, MIA3, NOL6, ARID4B, KANTR, RNF25, ANKRD36B, DRC4, CEP76, SEC31A, ZBTB5, SMU1, CENPF, YEATS2, PHRF1, HPDL, MCM10, POLK, CFH, DGKD, BAIAP2, PPFIA3, CNOT1, ZNF786, SYNE2, ACOX3, ALDH2, UBR1, DHX40, TCERG1, KIFC1, CDK11B, ACOX1, EP300, PBK, TUFT1, ZNF107, PSME3IP1, GIT2, RNF20, CARS1, ARID4A, AMMECR1L, USP34, MTUS1, SGSM3, SEC24C, ATP6V1H, CCDC142, WDR70, SPTBN1, KIF15, OPLAH, PHLDB2, BTAF1, RAD50, BRD3, RNPC3, KAT6A, IER2, ING5, ACLY, CUL1, ECD, RRM1, DIS3L2, FASTKD2, HEATR5A, CAPRIN1, CPNE8, THOC2, DDX10, LETM1, RPGRIP1L, HSPBAP1, HDAC2, BRD2, TLN1, TASOR2, CCAR2, SEC24B, ZNF510, SRRM1, MYOF, IK, MICAL1, GRIPAP1, OBSL1, LARS2, TACC3, VPS11, DMTF1, AKIRIN2, FERMT2, STARD13, LAMB2, TCHP, RGS3, KIAA0586, HSPA1B, TJP1, RBM25, TTC21B, MFAP1, PAPSS2, VIL1, HSF2, NSMAF, MCM3AP, WRN, MRE11, CCT4, ALDH3A1, L3MBTL2, SIK1, BDP1, KANK1, HOXC4, SYNPO2, CCT3, ANKRD12, CEP97, INTS4, PPP4R3A, UBE4B, USP5, EPRS1, FANCD2, DDX28, SCAF4, ISL2, MATR3, RAE1, ZDBF2, CTNNA1, TMEM79, IFI16, IPO9, RALGAPA1, DDX3X, ESPL1, NRDE2, ACIN1, DNAJC13, WWP2, CC2D1A, ZNF791, SHPRH, SMG9, DYNC1I2, CENPC, EPS8L3, FNBP4, NCAPD2, CEP350, AFG3L2, WDR75, DOCK4, HNRNPU, LONRF3, EWSR1, RBM45, GOLIM4, GSDME, ZNF514, FOXD1, HMMR, PER2, DOCK5, CUL4B, THUMPD2, AHCTF1, TCF25, TRMT44, SAMD9, CNOT3, CPSF1, DAAM1, PJA1, HOOK1, RELCH, CDCA8, ASL, TBC1D17, XRN1, GAPVD1, HMG20A, SYNM, AFG2B, NMT1, PTPRN2, RBM39, SH3BP4, ENOX2, ZNF175, CASKIN2, NIPBL, CCDC88C, HNRNPM, ACADVL, AP5Z1, MSL1, AP4M1, DST, RNF213, KMT2B, VPS13D, ACTN1, KDM1A, XRCC5, MYO10, EXOC4, ASPM, PPP2R1B, SMARCAD1, C10orf88, ZNF292, WASHC4, ANAPC2, PPP1R13L, NOC3L, ZNF335, ZNF624, SRPK2, ZW10, ICE1, CEP290, NAV2, EIF2AK4, PLCG1, RASAL2, TICRR, RRN3, BEND3, INTS11, NUP133, ZFYVE16, SMCR8, TPM1, SUPT7L, EFCAB7, IRX2, DHX37, YY1AP1, KAT14, RUVBL1, KIF27, LANCL2, DCTN1, HSPA4L, HSPA4, AARS1, HAUS8, EPS15L1, KDM5C, DHX57, LENG8, SLC7A6OS, DAXX, PIK3R4, DIAPH2, MON2, GSPT1, ALDH1L2, HELLS, ROCK2, PPFIBP2, H4C15, PI4K2A, RARS1, DDX17, PNN, TPBG, C11orf71, ANKRD26, PARP14, ZMYND11, ZNF106, PPP1R12A, CWC22, FTSJ3, CPSF6, SLU7, CDC5L, ZFP36L1, TRIM32, STXBP3, CEP131, NSUN2, SLC4A11, UNC13D, IP6K2, FOCAD, RNF207, AACS, UTP18, ZDHHC23, GADD45B, EPB41L1, OGFR, ZNF276, VTA1, STAT3, DDX42, CEP104, CLK4, TRIM21, CCNF, PTRH2, OPA1, CENPE, OSBPL2, ABCC2, RBBP4, CALCOCO1, ANO8, ZNF622, TDG, SEPTIN11, ZC3H8, TTC12, GDI2, COG1, JUNB, IPO11, NUFIP1, AP1B1, DCAF1, CWF19L2, FHIP2A, KLHL20, HAT1, ARIH1, ACAT1, ZBTB10, INTS8, BOP1, SBNO1, CEP55, EPS8L2, TCIM, NBR1, RPF2, TTI1, IPO5, MAP9, CCDC14, SNAI1, ZFC3H1, TRMT1L, MAPK8IP3, ERCC6L, INF2, ZRSR2, PTK2B, POLG, ANAPC7, PTPN13, PIAS1, SEC23IP, DDB1, NBEAL2, NCAPH, ANAPC1, PFKM, HGS, ZNF675, PPRC1, CDK5RAP3, SETD2, ABR, SRR, MTHFR, ATM, LIG1, CPS1, PTBP1, SND1, DHX8, ZNF830, SSRP1, CUL9, WASHC2C, GORAB, GEMIN5, PPFIBP1, CENPT, NCAPD3, NASP, DIP2B, WDR35, NCAPG2, UBE3A, PUM3, KMT2A, ZNF527, METTL14, ENO3, TOMM70, APC, ASXL1, KDM4C, FUS, DFFB, ZNF251, AOX1, USP7, G3BP1, TRIP10, ZSCAN29, DENND4C, FMNL2, EIF2B5, NR0B1, ZBTB48, DOCK10, UPF2, SASH1, ALDH9A1, ING1, GTSE1, HSP90AA1, DUSP6, HSD17B4, NEMF, MCMBP, AP3D1, VPS53, SH2D4A, RBM41, DOCK9, ZBTB47, MYC, EZR, GPBP1, KIF14, MAEA, ZNF141, FYCO1, TOP1, UTP6, HEATR5B, AGAP6, AP5B1, BRAT1, CCT2, SIPA1L2, IWS1, TAF2, JUN, CARMIL1, DDX54, ZNF235, HSPD1, GTPBP4, DPYSL4, RBM10, NBAS, ZNF75A, GAK, SENP7, CUL7, MYO6, ATRIP, PARG, TRPM6, FIRRM, PARP3, EIF2S2, PDS5B, ELF3, PHF8, TAF1B, FHOD3, KLHL21, EXO1, RLF, CSE1L, GTF2F1, ARGLU1, CHD1, CYFIP1, PKM, DDX5, BBS10, MRTFB, PLS1, COG5, EIF4ENIF1, DDX11, ITIH2, LPIN1, PMPCB, DDX20, TRMT6, TRIM52, RIF1, HECW1, ZNF777, MSH6, PALLD, STAG1, TOP2A, OTUD6B, CLPX, DHX30, COG4, SGO2, CCDC137, AMOTL2, IFT122, SFPQ, KIF20A, FOS, MAPKAPK2, RSF1, PRKCQ, PSME4, FAM111B, SRP54, TJP3, EEA1, HECTD1, LMNB2, ITSN2, MCM6, RNF40, ZNF282, ANKS1A, JRKL, INTS3, PCK2, AKAP12, MAP3K4, BAZ1A, ANXA1, NUP155, CKAP5, EXOC2, ENO2, TSR1, SURF6, EYA4, SUPV3L1, TPP2, ATG2B, C5, CCDC150, RPAP2, CEP57, NUP205, ZBTB40, WDR7, LRRC40, MCPH1, PDCD4, FASTKD1, MCM5, NOM1, TRIM5, CEP112, XRCC6, SSB, MOSPD2, GFPT2, RBM33, PHF20L1, NAP1L1, MTBP, NAT10, PHF20, SAFB2, SLF1, SRRM2, KIF21A, MAGED2, TJAP1, FNTB, POLRMT, ACSS2, SPESP1, NBPF8, IARS1, IFT56, TIMM23B, ELP2, METAP1, HBP1, SETDB1, SHMT2, TBC1D2, PRKD1, AKAP19, ZSCAN20, DSP, HNRNPA1L2, CCDC121, ZNF217, KCTD21, ZNF687, ENGASE, UBC, GABRE, CEP95, EME1, KIF23, RIGI, MCM3, EFL1, LRRK2, OXSR1, NXF1, MKI67, ZNF860, SRRM5, ECT2, CEBPZ, TBC1D31, RINT1, AMPD2, ZNF692, BAZ1B, G6PD, RRP12, DYNC2H1, GCN1, CEACAM19, PI4KA, LDB1, ING3, XRN2, NUP98, MLPH, DDX52, WDR1, UHRF2, VARS2, CBX2, NCOA5, STK11IP, RAPGEF2, NAA15, ZFAT, ZNF226, MAD1L1, ENO1, MCM2, XPC, TMF1, XRCC2, ELMO2, KIFBP, HK1, DENND3, RNPEP, CLIP1, UQCRC2, HARS2, EDRF1, PYGB, PDCL3, CTDP1, LCMT2, TRIP11, FLRT3, KTN1, COG6, TLE3, KLRG1, EXOC1, LSS, DDX39A, TNFAIP2, SCEL, GBE1, KPNA6, BBS2, CLSPN, FUBP1, SMC6, RIOK2, CHPF2, AQR, ZNF182, AP2A1, ACACA, USO1, ZNFX1, SIRT1, TELO2, PFKP, POLR1B, XPO5, DEPDC1B, DDX46, C19orf44, IARS2, DHX36, CDC23, AHI1, MTREX, NCKAP1, CMTR1, ZNF783, MFN1, MCCC1, FARSA, CRNKL1, TNIK, ILF3, CALD1, TIGD7, TARS1, ALDH18A1, HNRNPK, PRP4K, WASHC5, PLEKHA5, PLK1, ELP1, ZBTB21, SPATA33, PRPF39, VPS35L, HOXB3, UFSP1, ATIC, GFPT1, JARID2, SLK, WDHD1, ZNF550, POLR1A, ATR, PSMD6, GTF3C1, SPG11, SELENBP1, MMUT, ABCF1, DOP1A, PRAME, CKAP2L, ATP5F1B, FBXO11, SMARCA4, BMS1, INTS7, THSD7A, KIF7, MAP3K1, RABL6, RECQL5, FKBP15, FASN, NIN, KIFAP3, NOLC1, SIN3A, KLHL22, TRIB1, DUS3L, NOP56, ATP6V1B2, TAF7, HERC1, SEMA3A, PGBD1, SCAF11, PPIL2, DOCK11, ZNF776, SETMAR, BHLHE40, MTERF1, FANCI, DOCK7, TRA2A, HMGCS1, SUDS3, CCDC186, CCDC66, ZC3H14, CNDP2, DNAJC2, ELOA, DNA2, ZNF165, RNF113A, CMTR2, ANAPC4, ZC3H4, DIP2A, UBE2O, HKDC1, LMO7, PLOD3, KDM5B, BLM, SLC25A13, RPA1, NIT1, PARP9, NOL8, POLQ, PSMC6, CHD3, NGDN, MNX1, VWA8, HTT, PABPC3, MIOS, MRPS9, PIBF1, TNKS, PDE3B, CEP192, ACAP2, SDHA, TARS2, SMG1, NUDCD1, NOP14, BLTP1, LIF, USP14, GCC2, CLP1, MACF1, AMER1, PLA2G4A, UAP1L1, KCTD11, DHX29, ANKRD49, TXLNG, AKAP8L, FNDC3B, COPA, LEMD3, NEK1, BRCA1, SEC24A, MYBBP1A, ASB6, VCPIP1, PSMD1, HSPA1L, IQCC, CEP164, SMC3, TCAF1, TBC1D8B, CEP85, RAB3GAP1, BRIP1, PARP1, SRP68, ZNF133, LZTR1, KIF16B, BYSL, AP2A2, USP19, BIRC6, WDR59, POLR2B, HHIPL2, MYO9B, GLE1, SMARCA5, UNC45A, DDX51, CCDC22, STRIP2, CHD4, NUMA1, C5orf34, GZF1, DNTTIP2, ESYT1, ANKLE2, RB1, MTERF2, MYO1C, NDC80, AP3B1, DZIP3, LMNA, FAM43A, ZNF234, MYCBP2, VPS13C, RSRP1, LSG1, ATP6V1A, DROSHA, SCFD1, NR4A1, HGD, NUP214, ZNF14, SELENOO, ACAD9, SEC23B, LAP3, SMTN, RASSF10, NEXN, VPS35, MAP1S, ERCC6L2, ARHGEF28, PGM3, ITPR1, URB1, OXSM, TAF1D, ETFDH, PASK, DDX41, RPUSD2, DYNC1H1, EIF3B, DHX38, PRPF40A, EPM2AIP1, IPO7, TTF2, MISP, KMT5A, MSH2, RRP1B, NF1, EXOC8, ZNF197, CTNND1, RESF1, RANBP2, EHMT2, ZSCAN12, GLDC, MYO15B, NVL, SUPT16H, NCBP1, UHRF1, MED24, GLYR1, HNRNPDL, LMNB1, PRICKLE1, EID2B, SLX4, ANXA2, PRKCD, DIS3, VARS1, KIN, HSPA5, SMARCA2, OSGIN1, ZNF446, TFAP2C, ELP3, ZNF354B, PDS5A, CSF1, UBR2, COG3, CYTH2, KDM4A, NOA1, CSPP1, SPIN3, CAPN1, CCDC174, XRCC1, TOE1, CCDC93, PPP6R3, MED17, TIGD1, STAT1, MPRIP, DDX27, HDLBP, TLN2, HNRNPA1L3, DGCR8, GOLGA4, TSPYL2, SIMC1
Column: cd-23-1212_supplementary_table_s2_suppst2.xlsx-A549_RIP_targets-Unnamed_2

Paper: PMC11528209 (part 3 of 5)
